Gene lists read by software from the paper's tables and supplementary files (Rummagene). Names were converted to human gene symbols, whatever the organism studied; row order is not kept.

Genes (7): F3, F2, F7, ATP5PF, F5, F8, F9
Column: main.nxml-Table_1-Function; main.nxml-Table_2-Function; main.nxml-Table_3-Function

Paper: PMC11808685
